Paper: PMC13677243
Source: Rummagene, which extracts columns of genes from supplementary tables. Genes are given as human symbols even where the study used another organism, and not in the table's order.

Column: mmc1.docx-0-Enzyme
Genes (26): ADH1B, ALDH2, CYP1B1, FMO3, GSTP1, CYP2A7, ADH1C, SLC35A2, CYP19A1, CYP2C18, CYP2A6, ALDH1A1, AOX1, NAT1, CYP2S1, CYP2E1, CYP26A1, CYP2C9, NQO1, ALDH3A1, CYP2B6, CYP3A4, CYP4B1, CES2, CYP2C19, CYP2D6
